Source: Rummagene, which extracts columns of genes from supplementary tables. Genes are given as human symbols even where the study used another organism, and not in the table's order.

Genes (14): CD34 CD99 ICAM1 MME PTPRC KIT ANPEP ALCAM CD14 CD19 THY1 NT5E NGFR VCAM1
Column: pone.0085814.s002.doc-1-Ewing_Sarcoma_Cell_Lines
Caption: Table S1 in **File S1**  Tables S1 and S2. Table S1. Mab antibodies used in the multiparametric analysis and functional assays. Table S2. Percentage of Cells evaluated for each cell surface marker.(DOC)  Click here for additional data file

Paper: PMC3911896
